Paper: PMC10903032
Gene lists read by software from the paper's tables and supplementary files (Rummagene). Names were converted to human gene symbols, whatever the organism studied; row order is not kept.

Column: 12893_2024_Article_2358.nxml-Table_3-Unnamed_0
Genes (5): C7, C6, C5, C4A, C3
